Paper: PMC9214200
Source: Rummagene, which extracts columns of genes from supplementary tables. Genes are given as human symbols even where the study used another organism, and not in the table's order.

Column: fnins-16-889689.nxml--Unnamed_1
Caption: Top 10 of differently expressed circRNAs in HT and non-HT groupGene symbolDPP8THEMISSMG1STK39CSGALNACT2SEC11ASTK4-TERF2ACSF3
Genes (10): ACTR3 AMD1 CHST12 HDAC9 HLA-C IGF2R KDM7A MCTP2 RPS6KC1 ZMYND8

Column: fnins-16-889689.nxml--Unnamed_5
Caption: Top 10 of differently expressed circRNAs in HT and non-HT groupGene symbolDPP8THEMISSMG1STK39CSGALNACT2SEC11ASTK4-TERF2ACSF3
Genes (9): ACSF3 CSGALNACT2 DPP8 SEC11A SMG1 STK39 STK4 TERF2 THEMIS
